Paper: PMC12805371
Gene lists read by software from the paper's tables and supplementary files (Rummagene). Names were converted to human gene symbols, whatever the organism studied; row order is not kept.

Column: mmc2.xlsx-Proteins-Unnamed_1
Genes (389): ACAP2 ACTA1 ACTB ACTBL2 ACTR1A ADRM1 AGL AHNAK ALAS1 ALB ALDOA ANKFY1 ANXA1 ANXA2 APC APPL2 ARCN1 ARG1 ARHGAP39 ATAD3A ATP5F1A ATP5F1B ATRIP AXIN2 AZGP1 BAG2 BAG6 BCLAF1 BRCC3 BTRC CAD CAMSAP3 CAPZB CARM1 CAV1 CCT2 CCT3 CCT4 CCT5 CCT6A CCT7 CCT8 CDC20 CDH1 CDH3 CFL1 CHD1 CLNS1A CLTC CMBL COPRS CPOX CPSF1 CSDE1 CSNK2A1 CTBP2 CTNNA1 CTNNA2 CTNNB1 CUL1 CUL2 CUL3 DARS1 DBX1 DCAF7 DCD DCTN6 DDB1 DDX17 DDX3X DEPDC5 DLG1 DLST DNAJA1 DNAJA2 DNAJC7 DPP7 DSC1 DSG1 DSG2 DSP E2F7 EEF1A1 EEF1D EEF1G EEF2 EIF3A EIF3B EIF3CL EIF3D EIF3E EIF3F EIF3G EIF3H EIF3I EIF3L EIF3M EIF4A3 EIF4B EMD ENO1 EPHA6 EPRS1 ERH EVPL EZR FABP5 FASN FBXW11 FLG2 FLNA FMR1 FXR1 FZD8 GAPDH GET3 GET4 GLUD1 GLUL GPRIN3 GSK3B GSTO2 H1-8 H2BC18 HDAC1 HDAC6 HERC2 HNRNPCL1 HNRNPF HNRNPH1 HNRNPK HNRNPL HNRNPR HNRNPU HRNR HSP90AA1 HSP90AB1 HSP90B1 HSPA4 HSPA5 HSPA8 HSPA9 HSPB1 HSPD1 HSPH1 HUWE1 IDH3G IDI2 IER5 ILF2 IMPDH2 IPO8 IVNS1ABP JAK1 JUP KCTD10 KCTD2 KCTD5 KEAP1 KIF11 KRT1 KRT10 KRT13 KRT14 KRT16 KRT17 KRT18 KRT19 KRT2 KRT28 KRT31 KRT4 KRT5 KRT6A KRT6B KRT7 KRT71 KRT79 KRT8 KRT80 KRT85 KRT9 LCN1 LGALS1 LGALS3 LMNA LYZ MAEA MAP3K7 MAPK6 MAT2A MOB1B MOB2 MVP MYH9 MYO5A NAA16 NBR1 NEDD8 NEFM NME1 NPM1 NT5C2 NUCLEOLIN OTUB2 OTUD4 P4HB PABPC3 PARP1 PARP2 PDP1 PDPK1 PFDN6 PFKFB1 PFKFB2 PFKFB3 PGAM5 PHB1 PHB2 PHF5A PJA2 PKM PKP1 PLEC POLD1 POLR2G PPM1A PPM1B PPP1CA PPP2CA PPP2R1A PPP2R2A PPP2R5E PRDX1 PRDX2 PRDX6 PRKACA PRKAR1A PRMT1 PRMT5 PRPF31 PRSS1 PRSS3 PSMA1 PSMA2 PSMA3 PSMA4 PSMA5 PSMA6 PSMA7 PSMB1 PSMB2 PSMB3 PSMB4 PSMB5 PSMB6 PSMB7 PSMC1 PSMC2 PSMC3 PSMC4 PSMC5 PSMC6 PSMD1 PSMD11 PSMD12 PSMD13 PSMD14 PSMD2 PSMD3 PSMD4 PSMD6 PSMD7 PSMD8 PTS PYGM RANBP10 RANBP9 RBM10 RIOK1 RLIM RMND5A RNF166 RPL10A RPL11 RPL12 RPL13 RPL15 RPL18 RPL18A RPL19 RPL23 RPL26 RPL27 RPL27A RPL3 RPL30 RPL34 RPL35A RPL38 RPL4 RPL6 RPL7 RPL7A RPLP0 RPLP1 RPS11 RPS12 RPS14 RPS15A RPS16 RPS18 RPS2 RPS20 RPS27L RPS3 RPS3A RPS4Y2 RPS5 RPS6 RPS7 RPS8 RPS9 RRM2 S100A10 S100A6 S100A8 SERPINB3 SERPINB6 SF3B1 SF3B2 SF3B3 SHROOM3 SLC25A3 SLC25A5 SLC37A3 SNRPB SNRPD1 SNRPD2 SNRPD3 SPIN1 SPINDOC SPTAN1 SPTBN1 SQSTM1 SRRM2 SRSF1 STK38 STK38L STRAP STRN4 SVIL TAB1 TAB3 TADA2B TAX1BP1 TCP1 TGM3 THRAP3 TRIM21 TRIM28 TUBA1B TUBA1C TUBB TUBB4B TUFM TXN UBA52 UBE3A UBL4A UBR2 UNC45B USP15 USP7 VCP VPS13C WDR26 WDR6 WDR77 WDR82 WRN WRNIP1 WTAP XPNPEP3 XRCC5 XRCC6 YWHAZ ZNF142 ZRANB1
